Paper: PMC6996518
Source: Rummagene, which extracts columns of genes from supplementary tables. Genes are given as human symbols even where the study used another organism, and not in the table's order.

Column: MCS004812Ric.nxml--Gene_of_interest
Caption: of skeletal muscle tissues from GTEx Portal (n = 564, median TPM = 207) (**Table 11**)  RNA sequencing results of CLF-PED-015-TTPMeEF1A1eEF1A2RPL32VGFAP1M2ETV4
Genes (7): ERBB2, SMARCB1, CD276, CD274, LAG3, PDCD1LG2, CTLA4

Column: MCS004812Ric.nxml--Gene_Left
Caption: of skeletal muscle tissues from GTEx Portal (n = 564, median TPM = 207) (**Table 11**)  RNA sequencing results of CLF-PED-015-TTPMeEF1A1eEF1A2RPL32VGFAP1M2ETV4
Genes (8): FRYL, TMEM131L, LIMCH1, SHISA3, SPON2, ANXA5, CAMK2D, SPARCL1

Column: MCS004812Ric.nxml--Pretreatment; MCS004812Ric.nxml--Unnamed_3
Caption: of skeletal muscle tissues from GTEx Portal (n = 564, median TPM = 207) (**Table 11**)  RNA sequencing results of CLF-PED-015-TTPMeEF1A1eEF1A2RPL32VGFAP1M2ETV4
Genes (29): ETV1, MMP3, GPR20, ZEB1, FGF8, CCND2, BAX, PLAU, NOTCH1, MMP9, SPP1, TWIST1, ETV4, SPRED2, SNAI2, SNAI1, VEGFA, PTK2, NOTCH4, POU5F1, MMP7, MMP1, SPRY4, GBX2, ETV5, ICAM1, SPRY2, MMP2, PTGS2
